Paper: PMC5902398
Source: Rummagene, which extracts columns of genes from supplementary tables. Genes are given as human symbols even where the study used another organism, and not in the table's order.

Column: MGG3-6-171-s003.xlsx-Sheet1-Gene_Name
Caption: (VUS likely pathogenic) as reported by the genetic testing company (Table 5 and Table **S4**)  Click here for additional data file
Genes (11): TRAPPC9, PNKP, TSC2, VPS13B, CUBN, MED23, CNTN4, MKKS, CNTNAP2, DHCR7, LINS1
